Paper: PMC6817825
Gene lists read by software from the paper's tables and supplementary files (Rummagene). Names were converted to human gene symbols, whatever the organism studied; row order is not kept.

Column: 41467_2019_12922_MOESM3_ESM.xlsx-Suppl_Fig_4-Supplemental_Figure_4
Caption: files or from the corresponding authors upon reasonable request. The source data underlying Figs. **1**  Source Data
Genes (10): CXCL10 IL2 CCR7 IL15 CCL2 CCL5 IL6 IL10 CXCL9 CXCL11
